Source: Rummagene, which extracts columns of genes from supplementary tables. Genes are given as human symbols even where the study used another organism, and not in the table's order.

Genes (52): AKT1 BAD BCL2 BRCA1 CASP9 CDC25C CDK1 CDKN1B CHEK1 CHEK2 CHUK CREB1 CTNNB1 EIF4EBP1 ELK1 ESR1 FOXO1 GSK3B ICAM1 JAK2 JUN JUND KDR KIT KRT18 MAP2K1 MAP2K3 MAPK14 MAPK15 MDM2 MTOR MYC NFKB1 NFKB2 NFKBIA NTRK2 PDK1 PRKAA1 PTEN PTK2B RAC1 RAF1 RB1 RELA RPS6KA5 RPS6KB1 SRC STAT1 STAT4 STAT5A STAT6 YWHAZ
Column: 13059_2021_2498_MOESM2_ESM.xlsx-Table_S1-Unnamed_1
Caption: Next, to assess signaling phosphorylation events induced by KrasG1**2**  Additional file 2: Table S1. Signaling Phospho Antibody Array. Table S2. Super-enhancer Signal Intensities. Table S3. Statistics based on per sample analysis for RRBS. Table S4. RNA-seq fold changes. Table S5. Antibodies used for western blot. Table S6. Antibodies used for ChIP-seq. Table S7. Primers used for ChIP-seq

Genes (1574): A4GALT ABCA1 ABCA2 ABCA3 ABCA7 ABCC1 ABCC10 ABCD1 ABCD4 ABCG1 ABHD16A ABHD4 ABHD8 ABL2 ABLIM1 ABTB1 ABTB3 ACAP1 ACCS ACE ACOT2 ACOX3 ACP5 ACSBG1 ACSL6 ACSS2 ACTA1 ACTA2 ACTC1 ACTG2 ACTN1 ADAM22 ADAM8 ADAMTS1 ADAMTS12 ADAMTS14 ADAMTS2 ADAMTS5 ADAMTS6 ADAMTS7 ADAMTSL3 ADAMTSL4 ADCK2 ADD2 ADD3 ADM ADM2 ADRA2A ADRB2 AEN AFAP1L2 AFP AGT AHRR AK2 AK3 AK4 AKAP12 AKNA AKR1B10 ALDH1A1 ALDH1L1 ALDH3A1 ALDH3B1 ALDH6A1 ALDOC ALOX5AP ALPK1 ALS2CL AMIGO3 AMOT AMOTL2 AMPD3 ANAPC2 ANGPT1 ANGPTL4 ANGPTL6 ANKLE1 ANKRD13D ANKRD24 ANKRD29 ANKRD34A ANKRD44 ANTXR1 ANXA10 ANXA6 ANXA7 ANXA8 AOX1 APBB1 APH1B APLN APLP1 AQP1 AQP11 AQP8 ARAP3 ARC AREG ARHGAP18 ARHGAP22 ARHGAP27 ARHGAP28 ARHGAP33 ARHGAP6 ARHGEF10 ARHGEF10L ARHGEF19 ARID3B ARID5A ARL4D ARL9 ARRB1 ARRDC2 ARRDC4 ARSB ARSG ARSJ ARTN AS3MT ASAP3 ASCC1 ASGR1 ASNS ASPM ASPN ATAT1 ATG10 ATG16L2 ATG9B ATL1 ATL3 ATOH8 ATP13A2 ATP2B4 ATP6V1G2 ATP8B4 ATRNL1 ATXN1 AXIN2 B4GALT5 BAZ1A BBS1 BBS2 BBS7 BBS9 BCAM BCAR3 BCAS3 BCAT1 BCL2 BCL2L15 BCL9L BDKRB1 BICC1 BIRC2 BIRC3 BMAL2 BMF BMP4 BMPER BOC BOP1 BPGM BPHL BPNT1 BRCA2 BRSK1 BTBD2 BTC BTD C1QTNF1 C1QTNF6 C1RL C3 C3AR1 CACNA1A CACNA1C CACNA1I CACNB3 CALD1 CAMK1D CAMKK1 CASP1 CASP12 CASP3 CBLN1 CBY1 CCBE1 CCDC136 CCDC137 CCDC159 CCDC18 CCDC28A CCDC68 CCDC74A CCDC80 CCDC86 CCDC90B CCL17 CCL2 CCL7 CCL8 CCND1 CCNG2 CCPG1 CCT7 CD109 CD248 CD300LB CD302 CD38 CD53 CD74 CD81 CDC42EP2 CDC42EP3 CDH13 CDH24 CDH26 CDH5 CDH6 CDHR5 CDK19 CDK20 CDK5 CDKL1 CDKN1A CDKN1B CDKN2C CDON CDR2L CDSN CDV3 CEBPD CELF5 CENPM CENPP CEP72 CERCAM CFLAR CGREF1 CH25H CHAC2 CHADL CHCHD10 CHCHD4 CHEK2 CHIC2 CHORDC1 CHPT1 CHRNB1 CHST12 CHST15 CHSY3 CIB2 CIRBP CISD3 CITED1 CITED2 CKB CLCF1 CLDN6 CLDN7 CLDN9 CLEC2D CLIP4 CLN6 CLYBL CMBL CMTM6 CMTM8 CNIH2 CNN1 CNN2 CNTLN CNTNAP1 CNTNAP4 COL11A1 COL12A1 COL16A1 COL1A1 COL1A2 COL20A1 COL27A1 COL3A1 COL4A5 COL5A1 COL5A2 COL5A3 COL6A1 COL6A2 CORO6 CORT CP CPEB3 CPLX2 CPNE8 CPT1A CRABP1 CRABP2 CRADD CREB3L1 CREB3L4 CREBL2 CRIM1 CRIP1 CRIP2 CRLF1 CROCC CRYAB CRYL1 CSAD CSDC2 CSF1 CSF2 CSN3 CSRNP1 CSRP1 CST3 CTF1 CTH CTHRC1 CTNS CTPS2 CTSE CTSO CTSW CTXN1 CXCL10 CXCL12 CXCL16 CXCR6 CYGB CYP1A1 CYP1B1 CYP26B1 CYP27A1 CYP2S1 CYP2U1 CYP39A1 CYTH4 CYTIP DACT3 DAGLA DBP DCDC2C DCLK1 DCN DCP1B DCXR DDAH2 DDB2 DDIT4 DDR1 DDX18 DDX21 DECR2 DENND1A DENND3 DENR DEPDC1B DGAT2 DHRS3 DHRS7 DIO3 DIS3 DIXDC1 DKC1 DKK2 DKK3 DLC1 DLK2 DLX1 DLX3 DMPK DNAJB4 DNAJC12 DNASE1L1 DNM1 DOC2A DOCK8 DOCK9 DOK4 DPEP1 DPYSL2 DRAM1 DSTN DTX3L DTX4 DUSP1 DUSP2 DUSP4 DUSP5 DUSP6 DUSP8 DUSP9 DYNC2LI1 DYRK1B DYRK3 DYSF DZIP1 E2F8 EAF1 EBF4 EBNA1BP2 EBPL ECSCR EDN1 EEF1E1 EEF2K EFEMP1 EFNA4 EGLN3 EGR1 EGR3 EID2B EIF2B3 EIF4EBP1 ELOVL6 ELOVL7 EMILIN1 EML5 ENO2 ENOX2 ENPP1 ENPP2 ENPP5 ENTHD1 ENTREP3 EOMES EPAS1 EPHA2 EPHA4 EPHB3 EPHX1 EPS8 ERAP1 ERCC1 EREG ERRFI1 ESCO2 ESRRA ETFDH ETV1 ETV4 ETV5 EVI2A EVI5L EXD1 EYA2 EYA4 F2RL1 FABP3 FABP4 FADS2 FAM110C FAM114A1 FAM13B FAM168A FAM171B FAM174A FAM78B FANCG FANCI FAS FASN FAT1 FAT2 FAT4 FBLIM1 FBLN5 FBN1 FBXL20 FBXO10 FBXO2 FBXO24 FBXO32 FBXO36 FBXO44 FDFT1 FGD3 FGD6 FGF10 FGF18 FGF2 FGF7 FGFBP1 FGGY FHDC1 FHIP1A FHL5 FHOD3 FILIP1L FKBP11 FKBP14 FKBP1B FLNA FLOT1 FLRT2 FMNL1 FN1 FOS FOSB FOSL1 FOSL2 FOXD1 FOXN1 FOXN3 FOXQ1 FOXRED2 FRAT2 FSCN1 FST FSTL1 FTSJ3 FUCA2 FUT4 FUT8 FUZ FZD1 FZD2 FZD4 FZD6 FZD7 FZD8 FZD9 GAB1 GAD2 GADD45A GADD45B GADD45G GALK2 GALM GALNT3 GAMT GANC GAP43 GARIN1A GART GAS1 GBP2 GCH1 GCNT2 GDF15 GDPD3 GEMIN5 GFRA1 GGCT GGCX GGT1 GJB3 GLB1L GLIPR2 GLIS1 GLRB GLT8D1 GLT8D2 GLYCTK GM2A GNB5 GNG8 GOT1 GPC4 GPM6B GPNMB GPR146 GPR149 GPR153 GPR176 GPR63 GPRC5A GPT2 GRB14 GREM1 GRHPR GRIK5 GRIN2D GRK5 GRTP1 GRWD1 GSDMD GSS GSTM1 GSTZ1 GTF2H1 GTPBP2 GTPBP4 GUCA1A GULP1 GXYLT2 HACL1 HACL2 HAGHL HAO1 HAS1 HAS2 HAUS4 HAVCR2 HBEGF HBP1 HCFC1R1 HCK HDAC11 HDAC5 HDAC9 HEG1 HERC3 HERC6 HEXB HEXIM2 HFE HGF HHIPL1 HINT2 HK2 HMGA1 HMGA2 HMGCS1 HMOX1 HMX2 HPCAL1 HPDL HPSE HR HS3ST3A1 HSCB HSD17B11 HSD17B14 HSPA1A HSPB6 HSPD1 HSPH1 HTRA1 HVCN1 HYAL1 ICAM1 ICAM4 ID1 ID2 ID3 IDH1 IDUA IER2 IFFO2 IFIT2 IFITM1 IFT122 IFT140 IFT172 IGF1 IGFBP3 IGFBP4 IGFBP6 IGFBP7 IGLON5 IGSF10 IGSF9 IL11 IL12RB1 IL13RA2 IL17RC IL17RD IL18 IL18RAP IL1RN IL27RA IL33 IL33R IL34 IL7 INCA1 ING4 INHA INO80E INPP5K INSIG1 INSL3 INSL6 INSM1 IQGAP3 IQSEC1 IRF1 IRF7 IRF8 IRS2 ISG15 ISLR ISM1 ITGA11 ITGA2 ITGA6 ITGB2 ITGB3 ITGB5 ITGB8 ITGBL1 ITPKB IZUMO4 JAG1 JAK3 JAZF1 JUND KALRN KANK1 KANK2 KATNAL2 KAZALD1 KBTBD3 KBTBD7 KBTBD8 KCNAB3 KCNF1 KCNH1 KCNJ2 KCNK2 KCNK6 KCNN4 KCTD11 KCTD4 KDELR3 KDM6B KHK KIF21B KIF26B KIF7 KIFC2 KIRREL3 KLC3 KLC4 KLF11 KLF7 KLHDC8B KLHL21 KLHL24 KLHL30 KLHL36 KLRG2 KRAS KRT14 KRT18 KRT20 KRT23 KRTAP1-5 LAMA4 LAMB2 LAP3 LAT LCAT LDB3 LDHB LDLR LFNG LGALS3BP LGI2 LHX2 LIF LIFR LIG1 LIMA1 LIMS2 LIPA LIX1L LMBR1 LONRF1 LOX LOXL1 LPIN1 LPP LRP1 LRRC15 LRRC17 LRRC61 LRRCC1 LRRK2 LSP1 LSS LST1 LTBP2 LXN LYAR LYST MACC1 MACROD1 MAF MAFF MAFK MAGED2 MAGI3 MAK16 MAL2 MAMDC2 MAML2 MAN2B2 MANBA MANEA MAP1LC3A MAP2K3 MAP2K6 MAP3K6 MAP4K2 MAPK6 MAPK8IP1 MAPRE3 MARCKS MARK1 MARS2 MASP1 MASTL MATN2 MCAM MDN1 MEGF9 MERTK MEST MFAP3L MFAP5 MFSD12 MFSD2A MGAT3 MGP MGST1 MGST2 MGST3 MID1 MIF MIPOL1 MKS1 MLLT11 MLPH MLYCD MMD MMP11 MMP14 MMP2 MMP28 MOCOS MORN1 MORN2 MOV10 MPP2 MPPE1 MR1 MRC1 MRC2 MRGPRE MRGPRF MRTO4 MSLN MSRB3 MTHFD2 MTMR10 MTUS1 MUC1 MUSTN1 MXD3 MXD4 MXRA8 MYBBP1A MYH10 MYL9 MYLIP MYLK MYO6 MYO7A NAA25 NACC2 NADK NAGA NAGLU NALCN NAPEPLD NAV2 NBL1 NCAPD2 NCKAP5L NDRG2 NDRG4 NDST3 NDUFAF3 NEDD9 NEFL NEIL3 NELL2 NEURL1B NEURL3 NFATC1 NFATC4 NFKBIA NFKBIE NGEF NGF NHERF1 NHSL1 NICN1 NIP7 NIPAL1 NIPAL3 NKD1 NLE1 NLK NLRX1 NME1 NME3 NMI NMNAT2 NMNAT3 NOC3L NOL9 NOLC1 NOP16 NOP2 NPHP4 NPM1 NPPB NPR1 NPR2 NPTX1 NQO1 NR1D1 NR1H3 NR4A2 NR4A3 NRARP NRBP2 NRM NRN1 NRP1 NSUN2 NT5DC3 NTN1 NTN4 NTNG2 NUAK1 NUCLEOLIN NUDT13 NUDT18 NUDT4 NUMBL NUP210L NUPR1 NUSAP1 OCIAD2 ODC1 OGDHL OGFRL1 OGN OIP5 OLFML2B OLFML3 OLR1 OMD OMP OPLAH OSCP1 OSGEP OSMR P2RX5 P2RY2 P4HA3 PABPC4 PACRG PALLD PALMD PAOX PAPSS2 PAQR4 PAQR8 PARD3B PARD6B PARM1 PARP10 PARP12 PARP14 PARP9 PARVB PARVG PAWR PAX6 PBXIP1 PCCB PCDH18 PCDH7 PCDHGA5 PCMTD1 PCOLCE PCOLCE2 PCSK4 PCSK9 PDCD1LG2 PDCD4 PDE4D PDE5A PDE6D PDE8A PDE9A PDGFB PDGFC PDGFRA PDGFRB PDGFRL PDK2 PDLIM5 PDP2 PELI3 PENK PFKFB3 PFKM PGAM5 PGAP1 PGBD5 PGF PHGDH PHKA2 PHLDA2 PHLDB2 PHYH PHYHD1 PHYHIP PI15 PI4K2B PIAS3 PID1 PIGH PIGP PIK3IP1 PIK3R3 PIM3 PINK1 PITPNC1 PKD1 PKD2L2 PKMYT1 PKP1 PKP2 PLAC1 PLAUR PLCB1 PLCD1 PLEKHA6 PLEKHG2 PLK2 PLK3 PLS1 PLSCR3 PLSCR4 PLTP PLXNA4 PLXNB1 PMEPA1 PMP22 PMVK PNO1 PNRC1 PODXL POFUT3 POLD4 POLR1B POLR1E POP1 PORCN POSTN POU6F1 PPA1 PPARD PPBP PPID PPIF PPIP5K1 PPM1E PPP1R12B PPP1R1B PRDM11 PRELID2 PRKAG2 PRKCB PRKG2 PROCR PRODH PROX2 PRPH PRR5 PRRT2 PRRX2 PRSS12 PRSS22 PRSS23 PRSS27 PSAT1 PSCA PSKH1 PSMB8 PSMB9 PSME2 PSRC1 PSTPIP1 PSTPIP2 PTGER4 PTGIR PTGR1 PTGS2 PTHLH PTN PTPN22 PTPN7 PTPRB PTPRE PTPRK PTPRM PTPRN PTPRS PTX3 PUS1 PUS7 PUS7L PVR PWP2 PXMP4 PXN PYCR2 PYGB PYROXD2 QRFP RAB13 RAB15 RAB20 RAB27A RAB27B RAB30 RAB36 RAB38 RAB3B RAB3D RAB4B RAB6B RABAC1 RAC3 RAD51C RAD54B RADIL RAMP1 RAMP3 RAPGEF3 RASA1 RASGEF1B RASL10A RASL11A RASSF2 RASSF7 RBAK RBKS RBL2 RBM19 RBM38 RBM43 RBP1 RBP2 RBPMS2 RCAN2 RCC1 RCL1 RECK REL RFX2 RGMA RGS11 RGS12 RGS16 RGS17 RGS2 RHBDF2 RHBDL2 RHD RHOB RIGI RILP RNASE4 RND1 RND3 RNF150 RNF157 RNF167 RNF183 RNFT2 ROGDI RPF2 RPGRIP1L RPL26 RPL30 RPL34 RRAD RRAS RRP12 RRP15 RRP9 RRS1 RSBN1 RSPH9 RTKN2 RTP4 S100A14 S100A3 S100A4 S100A5 S100G S1PR1 SACK1F SACK1G SAMD14 SAMD9L SAMHD1 SARDH SASH1 SBK1 SBSN SCAPER SCARA3 SCARB1 SCARF2 SCUBE3 SCX SDAD1 SDC2 SDCBP2 SELE SEMA3B SEMA3C SEMA4B SEMA4G SEMA6B SEMA6C SEMA6D SEMA7A SERP1 SERPINB2 SERPINB9 SERPINE1 SERPINF1 SERTAD1 SERTAD3 SERTAD4 SESN1 SETBP1 SFI1 SFXN3 SGSM1 SGSM2 SGTB SH2D5 SH3BP2 SH3BP4 SHC4 SHISA4 SHMT1 SHMT2 SHROOM3 SIAE SIGIRR SIK1 SIX5 SLC11A1 SLC12A6 SLC14A1 SLC16A1 SLC16A2 SLC16A3 SLC16A6 SLC19A1 SLC1A5 SLC24A3 SLC25A13 SLC25A20 SLC25A33 SLC25A35 SLC25A37 SLC25A45 SLC27A3 SLC29A2 SLC2A1 SLC2A6 SLC2A8 SLC38A4 SLC38A6 SLC40A1 SLC41A3 SLC43A2 SLC43A3 SLC45A3 SLC4A3 SLC4A4 SLC5A3 SLC9A2 SLIT3 SLPI SLTM SMAD6 SMARCD3 SMYD4 SNAI2 SNAPC5 SNAPIN SNCG SNX29 SNX32 SOAT1 SOBP SOCS5 SORBS2 SORBS3 SOX13 SOX2 SOX9 SP110 SP140 SPA17 SPARC SPATA1 SPATA24 SPICE1 SPINK2 SPON2 SPRED3 SPRY2 SPRY4 SPSB2 SRM SSBP2 SSPN ST3GAL5 ST6GAL1 ST6GALNAC2 STAB1 STAC STAC3 STAMBPL1 STAP2 STARD10 STAT1 STAT5A STK32C STK40 STMN1 STOML1 STRA6 SULF1 SULF2 SURF2 SYCP3 SYK SYNC SYNE2 SYNPO SYNPO2 SYT11 SYT12 SYT13 SYT17 SYTL2 TAF4B TAGLN TAP1 TAP2 TAPBP TAPBPL TBC1D2B TBC1D30 TBKBP1 TBL1XR1 TBX3 TCEA3 TCEANC TCF7L1 TCF7L2 TCN2 TCP11L1 TCP11L2 TCTA TCTN1 TEAD3 TEAD4 TEC TESK2 TFDP2 TGFA TGFB1I1 TGFB2 TGFB3 TGFBI TGFBR3 TGIF1 TGM2 THBS1 THBS3 THRA TIFA TIGD5 TIMM9 TIMP1 TIMP2 TIMP3 TLE2 TLE6 TLR2 TLR3 TLR4 TLR6 TM7SF2 TMCC3 TMEM106A TMEM106B TMEM117 TMEM119 TMEM141 TMEM151A TMEM171 TMEM175 TMEM176A TMEM176B TMEM179 TMEM190 TMEM191C TMEM198 TMEM205 TMEM218 TMEM220 TMEM229B TMEM231 TMEM44 TMEM53 TMEM80 TMEM86A TMEM8B TMEM95 TMPRSS11E TMPRSS2 TNC TNFAIP2 TNFAIP3 TNFAIP6 TNFRSF11A TNFRSF11B TNFRSF14 TNFRSF19 TNFRSF1B TNFRSF4 TNFRSF9 TNFSF11 TNFSF12 TNFSF9 TNNC2 TNNT2 TNRC18 TNS1 TOB2 TPD52 TPK1 TPM1 TPMT TPPP3 TPRA1 TRAM2 TRAPPC9 TRERF1 TRIB1 TRIB2 TRIM14 TRIM21 TRIM54 TRIM56 TRIM66 TRIM7 TRMT61A TRPM4 TRPS1 TRPV2 TSC22D2 TSC22D3 TSPAN11 TSPAN13 TSPAN17 TSPAN2 TSPAN8 TSPYL4 TSR1 TTC28 TTC39A TTYH3 TUBA1A TUBA4A TUBA8 TUBB2A TUBB2B TXNDC16 TXNIP UBA7 UBASH3B UBE2L6 UBE2QL1 UCN2 ULK2 UNC13A UNC93B1 UPP1 URB1 USP11 USP12 USP15 USP31 USP35 USP36 USP43 VCAN VDR VILL VLDLR VMA12 VMAC VNN1 VPS37B VPS37D VWA1 VWA5A WBP1 WDPCP WDR12 WDR13 WDR19 WDR31 WDR43 WDR54 WDR55 WDR5B WDR6 WDR77 WDR90 WFDC1 WFS1 WLS WNT10B WNT4 WNT6 WNT7B WNT9A WRN WWP2 XAF1 XDH XKR5 XPO4 YPEL1 YPEL2 YPEL3 YRDC ZBP1 ZBTB4 ZBTB7B ZBTB8A ZC3H8 ZC4H2 ZCWPW1 ZDHHC1 ZDHHC21 ZER1 ZFP41 ZFP90 ZFYVE1 ZHX1 ZIC5 ZMYM3 ZMYND15 ZNRF2 ZRANB3 ZSCAN2 ZSWIM4
Column: 13059_2021_2498_MOESM2_ESM.xlsx-Table_S4-Unnamed_1

Paper: PMC8518179
